Paper: PMC13595071
Gene lists read by software from the paper's tables and supplementary files (Rummagene). Names were converted to human gene symbols, whatever the organism studied; row order is not kept.

Column: v1.xml-Table_1-Gene_symbol
Genes (12): SLC27A3 LALBA CSN3 ACACA CSN1S1 FABP3 SCD FASN PRL CSN2 POU1F1 DGAT1
